Paper: PMC4960706 (part 2 of 2)
Gene lists read by software from the paper's tables and supplementary files (Rummagene). Names were converted to human gene symbols, whatever the organism studied; row order is not kept.

Column: 13014_2016_672_MOESM5_ESM.docx-0-gene
Genes (8): TNFAIP3, RGS16, HYAL3, AKT3, HOPX, TUBGCP3, GADD45A, MAL

Column: 13014_2016_672_MOESM4_ESM.xlsx-SP_303__vs_parental-gene_name
Genes (521): RHEBL1, AVL9, DST, LGALS1, BAMBI, CCNE1, SOCS2, NSF, HSH2D, EML1, SH2D5, ST6GALNAC1, KLHDC7B, TIAM1, ENTPD8, RAPGEF2, PRELID3B, SIMC1, PKIG, AKT3, CAVIN3, SLC26A2, CRABP2, SLC25A29, SERPINE1, CD55, TSC22D2, RHBDL2, CAMK2N2, PATL2, SLC39A11, NTN4, NPM2, GLIPR2, EAF2, RASIP1, BBOX1, APCDD1, UBE4B, MAFF, ZBTB24, DLC1, SPOCD1, FAT4, SEMA7A, ARMCX5, INPP5E, AGPS, SLC16A9, MICB, ISG20, CHKA, GCA, YIPF4, SSBP2, CALML3, CARD14, CHST11, ARHGEF26, SYNE1, RNF207, ZNF621, CYP2B6, MAFB, C1S, TMEM229B, UBE2E2, STOX2, NEK3, DYRK1A, FUT7, F2R, ZBTB42, RGCC, KIF14, EEIG2, GLRX, E2F2, ELOVL4, PCCA, GAD1, POLR3D, THBS2, NR3C1, INHBA, NCF2, CCND2, AREG, NDRG3, POLR3E, PCMT1, OSBPL1A, PAPSS1, SPRR1A, RHOT2, INPP4A, TM7SF3, PRXL2A, GABRP, FGFR3, TSHZ3, EVA1C, GADD45A, CD274, SPRR2D, MYL6, ACP1, TSPAN4, DUSP10, SUSD2, SLC35F3, GET1, RPS6KC1, CD163L1, PLAAT1, PHLDB2, DNAJC6, DCBLD1, PODXL, ISG15, LGALS3, MSANTD3, ARFGAP3, RGS16, PGRMC2, VMP1, PCSK5, P3H2, CSAG1, ZNF148, VEGFA, YTHDF2, PPP1R13B, SLC16A14, KRT13, CLIP4, TNFAIP3, DCP1B, NPAS2, FABP5, MYB, SRGAP2C, FAM20C, CCNK, ELAPOR1, KDM5B, CDCA4, RAB15, KPNA1, TIMP4, CDK14, ROR1, CALB2, PPP1R14A, OSR2, MX2, CLIC4, HPGD, SLX4IP, IL1A, SOX9, LAMA1, CCDC9B, MAP2, DNMT3B, ERVMER34-1, CSF2, EYA2, LCE1D, IPO5, PALM, ATP2C1, BTBD6, CCDC85C, CP, WWTR1, LHPP, RSAD2, CRIP1, SAA2, SPRR2A, SMCO2, AP4B1, PVR, GPC4, ALDH1A1, LRRC38, RAB3B, SPON2, TAB3, FZD4, NRARP, HSD17B3, EPB41L4A, HIBADH, RPL7A, SPEF1, S100A14, CDKL1, AGR2, ARHGEF39, MPPED2, INAFM2, DOK1, PHF11, CD46, PTPN12, ZC3HAV1, PEPD, ZNF750, MIA3, PTGER4, ACOX1, CYP4X1, RPL15, KRT24, LAT2, STPG3, CXCL1, CDR2L, IL7R, AIDA, NFE2L3, EAF1, DLL1, LHFPL6, UFM1, AQP3, SCGB1A1, PXMP4, NUDT8, ZNF300, SLC12A7, PTPRG, P2RY6, KCNJ14, CYTH1, RICTOR, EPB41L2, IL23A, ELL2, RC3H2, TGFBR2, ALDH4A1, PSCA, ADAP2, ALDH3A1, IMPACT, SIPA1L2, SERPINB7, ANXA10, SPRR2E, PDE5A, ACOX2, NDRG2, CDH2, MVP, MMD, GPRC5B, CXCL11, GALNT14, DHRS9, AZIN2, VEGFC, PIGP, LRG1, STRIP2, PCNX2, PALB2, MIPEP, ARHGAP45, ITGA1, RTN4RL1, CTHRC1, CCDC3, CHEK2, TLR4, AMIGO2, SIRAL2, ARFGEF3, LIPE, TLE2, DSC3, HERC5, P2RX7, COL8A1, U2SURP, NAGS, GBP4, FOXA1, DPY19L2, SIVA1, TJP3, PLEKHA5, IGFBP7, RIGI, RAB7B, LY9, EEPD1, PDZD2, SLPI, SLC9A9, DNAAF9, ZHX2, TOMM20, VSIG10L, TMEM37, ANTXR1, LAMA3, NPNT, PELI2, GLCCI1, RPS6KA2, FAM222A, NTRK2, ANGPTL4, KCNJ2, KYNU, VIM, JMJD1C, HMGN1, KRT14, HSD11B1L, SMIM5, MAL, DOK3, GNB4, PTHLH, TRAM2, FOXL1, WNK2, S100P, GPR15LG, AKR1C1, HOXB9, SLC8A1, CDH13, ASB1, CYLD, PGF, FNDC3A, PTGS1, SETD3, IL6, IFIT1, KRT16, SEMA3B, SLC4A11, MB21D2, CCN2, NTN1, PLAC8, FBXL5, BNIP3, NIBAN1, TTF2, GOLGA8A, C1orf116, SULT2B1, ZBED3, TENM2, ATF3, EHD3, CXCL10, CCN1, SFXN3, PEAK1, PRDM8, SLC30A3, FAS, CHMP5, KCP, GTF2F2, IFNAR2, S100A8, RAB17, CHN1, CEBPA, HLA-DOB, RNF38, FBN2, PLEKHO1, MTCL1, P2RY1, PI3, SYNGR1, NUFIP2, LRRC8B, ADAM19, ERAP1, FOXD1, LRRK1, MRAP2, SOST, CTSL, PAPSS2, TLR2, GAL, CYP4Z1, TRIML2, TRIM65, KIF13A, LGALS7, IFNGR2, LARGE1, P3H3, FADS3, HLCS, MOCS3, SLC7A11, TTC3, CLMP, HBEGF, GRB10, BTN2A1, EVA1A, CCDC50, PXDN, PAPPA, SPOCK1, RHOV, FUCA2, PADI3, IL6ST, IDH2, TEX19, PBXIP1, LAMP3, MYO5C, REC8, PRKAR2B, ARHGAP25, RCOR1, NT5E, CMPK2, MFNG, SMIM22, RASA3, DEPP1, LOC728392, AP1S2, SLC2A6, NME6, CLN5, C2orf69, GPNMB, IL11, SYTL2, DEFB1, DOCK5, F3, SCARF2, ACOXL, KCNAB2, SLIT2, EGR1, RSPH3, ASPHD2, TNS1, CRYAB, CFLAR, FAR2, PLAUR, CIMAP1B, DOK7, MYBL1, VTCN1, LRPPRC, HMGA2, CALML5, GALNT10, SLC25A27, SPRR1B, NAV3, PLCG2, NTF3, PLGRKT, SLC39A13, BACE2, RTP4, CHRNA10, PPIC, ANKRD35, USP32, PLBD1, ZNF469, NREP, R3HCC1L, BRF1, H2BC14, GRHL3, SLCO1B3, PADI1, TNC, HLA-F, NKD2, CSF1R, TMTC1, LARP6, IFI44L, SLC2A5, CPVL, YPEL5, AQP1, RBP1, SLFN12, KBTBD11, SLC1A1, TAGLN, CHPT1, PIF1, PTGER2, KLK11, BMP7, LY6D, CCL5, SLC39A8, ANXA3, CCBE1, SHISAL1, NUMBL

Column: 13014_2016_672_MOESM4_ESM.xlsx-RP_327__vs_parental-gene_name
Genes (1281): ADRB2, API5, LYPD1, C11orf86, STX18, EXOC3L1, PIF1, ZNF480, MAPK8IP2, DSC2, RTN4RL1, PGM2, GXYLT1, ASB10, ASB2, PSMA3, MSMB, NCF2, FAIM, ARHGAP4, USP32, TMEM120B, CHEK2, RHOV, GALNT14, ZGLP1, RCOR1, OSGIN1, PEPD, INPP5E, HOPX, OPN3, SPATA13, CNPPD1, ABHD6, SPEG, ARFGEF1, PHLDB2, KLF13, FOXD1, ERRFI1, MTBP, MMD, KLHDC7B, GALNT7, TFDP1, RDX, PPP2R5B, SETD3, SPOCD1, RGS16, JMJD7-PLA2G4B, ATL1, LY6D, PTGES, CEP72, CRYAB, EPG5, ABCA12, MAFB, SLC2A5, GOLGA5, GALNT10, IL37, AFAP1L1, OPA1, CPLANE1, COL6A1, POLL, FAHD2A, CCL26, NOP14, OR4C6, CENPC, VEGFC, SAA1, PADI3, SLCO1B3, KIAA0232, PDZD2, HADH, ALDH5A1, PARP4, H2AC6, ADAM8, C4orf46, CZIB, AZIN2, GNPTAB, KLHL2, FAS, PLEKHM1, SIGIRR, SLX4IP, UGCG, DENND2A, P2RX7, ZG16B, HHAT, OR7E24, C1QL2, ARHGAP42, PTGER2, ATP6V1C1, MMRN2, SAMD4A, SDC4, PGF, GON7, UBE2E3, ZC3HAV1, SLIRP, MAD2L1, MBD4, HEY1, TMEM37, LIPE, TRIM32, DOLPP1, TTLL5, IFITM3, INAVA, KIF7, ANKRD10, ZNF182, NNMT, STON2, TRIB3, SLC22A7, SLC8A1, PAX9, STXBP5, LIF, PLLP, FOXL2NB, AGAP5, ZNF429, HERC1, MICB, ZNF37A, PBXIP1, PLA2G4A, FNDC11, HLA-DOB, TTC7B, COBL, SMIM22, KCNMB3, N4BP2, KCNJ2, STMN3, PSMB9, RARA, NANOS1, TBC1D1, PPID, C1S, MECOM, KRT14, POLM, RALGPS1, MACC1, PTHLH, REC8, HCST, USP20, OSBPL6, FSTL1, SYTL2, PSCA, PPP4R3A, BIRC3, E2F2, SPACA9, GAL, NELFA, KLRC4, ZNF148, SYNE4, PRSS16, MTA3, SPAG9, PPP1R10, DSC3, RRM2, PHTF2, SLC6A2, AASDHPPT, PTRH1, KBTBD11, ACSL5, POLR2B, YBX2, KRT24, LMO1, CCN1, SEMA7A, CYB5R4, LPIN2, NTN4, HIC1, MAST4, SUSD3, TBC1D10C, ENTPD8, CCDC9B, ARHGEF37, MAMDC4, PALM, CABLES1, DAPP1, INPP4A, LACTB2, NUDT8, OXR1, RBP1, AP5Z1, CA2, EDN1, RPL4, CENPE, SESN3, ARHGEF28, LARP7, ANP32A, IVL, SLC15A4, SIPA1L2, CHTF18, BLMH, ABCE1, ANKMY2, GJA1, SH2D5, TBC1D5, CSTF3, OASL, NIPAL1, ASB1, HSD17B3, EXOSC9, GNG4, STAT4, LHPP, TAGLN, EIF2AK4, SLFN12, KCP, SLC25A29, TRIP11, MAPK8IP3, DENND3, SIRT5, NBPF9, CDIP1, PCDH1, CREBZF, ENDOV, PGAP2, TCF4, NEDD4L, TNFRSF25, PPIH, FAM222A, GBP4, PLBD1, BMP7, ST6GAL1, PHF11, ATP23, HNRNPM, GARIN5A, P2RY1, ABLIM2, POLR3D, SLC16A9, SULT2B1, CYTH1, TMEM216, CYP1B1, KIT, NEIL3, PPAT, UBE4B, SLC12A7, CDK8, CLINT1, AKR1B10, RSAD2, BBOX1, ST14, NOTCH3, IFNL2, TMPRSS11E, FXYD2, LACTB, LTA4H, RNF220, DHRS9, TRAM2, CXCL2, DCAF13, ITGA7, NAGS, TNFRSF14, HYAL1, IMPACT, SAP30, USP13, KIF3C, OCIAD2, TTLL1, RPL3, ZNF99, SEC31B, TCEA1, SIDT2, TTF2, BAZ1B, NOL11, GPX8, TSN, TBPL1, ETFDH, STK31, LGALS1, CSNK2A1, KRT83, ADHFE1, AKT2, XRCC3, H2BC14, IRF1, CPVL, R3HCC1L, CXCL11, COX6B2, PTGDS, PSMD10, SCGB1A1, DBF4B, GNAI1, RUNX1, PLCG2, NFE2L3, TM9SF2, HCCS, H2BC18, MMP7, TRIM7, HLA-F, CD274, AKR1B1, NKX3-1, SART1, HM13, BHLHE41, RPL7A, GADD45G, NMU, CD55, PTPRZ1, POTEI, RPL34, ZWINT, GGT1, GCSH, ACOX2, ANKRD33B, HLX, SLBP, ANXA3, CHRNA10, NLRC5, MACIR, OAS3, MTFMT, CYP4X1, NBPF14, APOBEC3G, PIR, SIRPD, H2BC12, LYSET, AKR1C3, EPHA4, MLF1, KRT18, IFITM1, NUDT21, IL1A, P2RY6, RAD9A, SPRR1A, PRDM8, MDGA1, DTWD2, NCKAP1, KLK8, TRANK1, MET, HELZ2, PAN3, ZNF2, GPX2, SPTSSA, URGCP, ARHGAP45, KLHL5, TGM2, KCNN4, CDRT15, CHORDC1, SEPHS2, PVRIG, ZC3H14, TRAF1, AXL, ABCA7, CCRL2, TTC8, RNMT, CERCAM, PXDN, SPRR1B, RIPK4, SETD7, GABBR1, CMPK2, TMEM192, PPP1R12B, ARHGEF26, SAA4, KLF3, CA9, RASIP1, DRAM1, RAB3B, YEATS4, RTP4, PEAR1, GTF2E2, NPR3, TXNDC5, TMEM44, SLF2, NAV1, VRK1, OAS2, KRT16, TRIM21, RIDA, KIF26A, PAPOLA, ENTPD3, HPF1, FBXL14, ACVR2A, GLRX5, BMPR1A, CPT1B, NPM2, GDAP2, PRXL2A, PATL2, ALDH6A1, SP100, OTUD5, TRIM65, NBPF10, EIF4E, NTF3, FBXL16, MAB21L3, ZNF304, FAM135A, MEGF6, INAFM2, ACADM, ISG20, RPAP2, ALS2CL, LAG3, H2AX, SLC39A5, PCSK5, ZNF501, RNF4, NSF, GLRX3, SAA2, ALG14, EGR1, PIK3R5, ILF3, COL5A1, NHEJ1, IFNL1, MICAL1, DDIT3, BBC3, SIVA1, FAM219B, DLX3, MRAP2, DDX3X, CAPG, PCOLCE, SAMD9, SOST, TIPARP, ABLIM3, AMTN, ADM2, UFSP1, LOC391322, FMNL2, HLA-G, PLEKHA1, ADI1, HMX1, SEC23IP, IGFBP6, NPM1, PITX2, MIA3, DLC1, MAML3, BZW1, TLR4, KCNA6, VMP1, BEND7, NME6, FYTTD1, DOK3, TMEM229B, SIMC1, COPS9, FUT7, ID3, STRIP2, PPA2, STPG3, GOLGA8R, BFSP1, WDR26, TM7SF3, ZNF621, ARFGAP3, ASPHD2, RNF207, NPAS2, INSYN2B, NFYA, APBB3, ANTXR1, GPR68, ANP32D, WSB2, JPH2, ROR1, MTFR1, LSM6, PABPC3, JPH1, PABPC4, CCDC7, SVBP, SMCO2, CLOCK, PPIC, TTC31, FTL, PLA2G2F, CTRL, KPNA1, PGRMC1, PACSIN3, SPSB3, TCIRG1, HYAL3, SLC2A9, APOL6, COL6A2, KCNJ14, CLIC4, SYNPO, CYSRT1, WNT10A, S100A14, RICTOR, SUSD2, STRA6, RAMP1, MMP21, NFAT5, TMUB2, MAPK11, NBN, CLU, UBA7, TPM3, CAMK2N2, KIF13A, APIP, PODXL, ARB2A, TCAIM, PLA2G12A, DOK1, PHLPP1, TCFL5, RAD51D, P3H2, PRR22, UCN3, PTGER4, SCOC, ICMT, BAMBI, OCIAD1, MRPL24, SLC26A2, NRN1L, ACOXL, TOR1B, SYNGR3, BYSL, HCAR3, RTN3, FLG, ZDHHC14, NXNL2, ELMOD3, RAB7B, MSI2, NKD2, GARIN1B, SYNRG, IGFBP7, VSIG10L, SLC29A2, FBXW7, CHPT1, LDHB, DSN1, SLC25A43, CCDC88B, ATP6AP1, SEMA4F, TMEM132A, PNMA3, RMDN2, TMEM219, GNPDA2, DMKN, ARFGEF3, FLNB, C4B, UBP1, GUCD1, ISG15, TRIB2, PAPSS1, USP10, TIMM21, SRSF3, STARD3, PDXK, TM2D3, CFLAR, EIF4A1, DGKD, ICAM5, KRTAP1-3, GLCCI1, C1D, CCND2, PLAAT1, TBC1D31, CDK5RAP2, ZBTB43, MAP3K2, HSH2D, CLIP4, SPOCK1, MRFAP1, FRAS1, COL4A2, ANKRD23, RSKR, CROT, TRAF6, PTPN11, CXCL10, BTBD6, SEC16A, DSG2, ELFN2, GSDMB, PFKFB3, ARHGEF39, PVR, TIMP3, TMPRSS3, QSOX2, LAMB2, CATSPER1, NT5E, LGALS7, PALLD, PRKAR2B, AGR2, WDR45, HNRNPA1L2, LRATD1, BACE2, AIDA, IFFO1, MVP, PGM2L1, LRRC8C, EXOC6, TIAM1, CEP135, TAPBP, ALDH18A1, UCK2, C3, CCN2, ANKRD29, PLAAT4, CADPS, KIF21B, AP2M1, GAS6, TNIP1, IL6, GAR1, SDHA, MVB12B, VPS16, DUOX2, CD38, SERPINE1, PRPSAP2, RNF38, PINK1, UGT2B15, FAHD1, LAMA3, CHMP5, SDHD, MITF, ATF3, SLC22A23, STXBP1, RPS6KA2, SLC2A6, TSPAN4, YTHDF2, SCRN1, U2SURP, CALM1, EEPD1, VAMP5, KCNK5, TMEM8B, NR1D2, KCTD17, OSBPL5, MRPL51, TRPS1, CFH, YPEL5, UBE2E2, NFATC3, CHST11, TMEM129, ZNF266, TBC1D3B, BST1, PPP1R14A, FAM120B, APEH, SLC16A14, VTCN1, TRIM22, PERP, IQGAP3, OGG1, RASA3, JCAD, TOMM20, VCX2, NUP88, EPB41L4A, GPC4, ZNF750, AKR1B15, SPRR2E, PALB2, RHEBL1, DYRK1A, MEIS2, BRF1, TSPAN18, S100A8, DNASE1L2, DNAJC6, NRG4, EYA2, CUL3, RC3H2, GGTLC1, GBP3, METTL21A, COMMD8, PYROXD2, ITGB2, CCDC3, ACKR3, POMGNT2, PRDX4, ENDOD1, CDK14, UBE2L6, E4F1, CARD9, PDSS1, TLE4, GFPT2, ORMDL3, SNCA, DCAF10, VEGFA, FLI1, BST2, GPNMB, PRRC2B, PNPLA7, PELI2, LYLDT1, HSPB8, CCDC85C, RNGTT, CDC23, IFI30, MGAT5B, ARFRP1, APCDD1, CDKL1, EML1, SLC16A3, UBXN8, IRF9, MUC1, HSPA4L, TENM2, RBP7, FGFR2, ZNF467, TNNT2, RIMKLB, UBAP1L, B3GALNT2, CLEC2D, KRT6A, TDG, NRARP, CSRP2, KLK9, MFAP1, EMB, TACC3, CIMAP1B, IMPDH2, GPR15LG, MEI1, BRMS1L, CARD14, UGT8, LYAR, FZD2, PEAK1, CDCA4, PIM3, TFAP2A, INPP4B, DISP2, GET1, NBPF11, F2R, KIF20A, PCDHB14, AKR1C1, GZF1, IL7R, LOC728392, UGGT2, TOP3B, CIT, AQP1, MMP10, IFIT3, STX11, NAV2, LRRC8B, S100P, INTS4, RAPGEF3, RHBDL2, ELOVL6, EPS8L2, TLR2, THBS2, JMJD1C, TIMP2, PLCL2, ENO3, PTMA, ALDH1A1, LY9, RUFY2, SH3D19, ADAP2, OSBPL1A, PLRG1, GOLGA8A, PDE4A, ERVMER34-1, GUF1, ACTA2, CCBE1, FAM76B, IKBIP, NMNAT2, SLC25A42, CSAG1, FADS1, MRFAP1L1, MIER1, IKBKB, LHFPL6, INO80E, RIGI, MX2, CEBPA, PLEKHA5, SPDL1, STOX2, DGUOK, KIF14, CCDC102A, IL21, FGFR3, PLAC8, EAF2, CHAC2, YY1, ESCO2, PPOX, KCNIP3, CPA4, LAT, METRN, WNK2, AREG, CCDC120, SSBP2, PLAU, ARMCX6, DHRS4, HERC5, ABTB1, ST6GALNAC1, SYK, PHEX, KYNU, TMIE, PANK3, RAB17, C1orf116, WTAP, FADS3, INTU, KRI1, DLL1, NEK3, CCDC71L, MPPED2, SURF1, DEFB1, GAGE7, MAP3K9, TMEM201, ABHD16A, CSF2, COXFA4L3, ZBTB42, KRTAP12-2, OSR2, TMEM68, PLEKHO1, PDS5A, RNF6, TUBGCP3, PPP2R2B, HOMER3, CASP1, ANKRD35, DAP, BNIP3, ST3GAL5, ALDH3A1, LGR4, GNA12, GNB4, SPOUT1, CST3, SLC30A9, HBEGF, CYLD, PYCR1, CDA, PCMT1, MOCS3, MBP, EXT2, RAET1E, WDR24, ZNF469, TNFSF14, SPG7, SEH1L, DOK7, EEIG2, PABPC1L, HYI, SPRR2A, CD46, CNTLN, USP53, INHBA, GLIPR2, XPO4, RAB24, AIMP1, LRRK1, GZMH, IL6ST, P3H3, TMEM144, LYPLA1, ZNF24, OSTC, FBXO8, FAR2, ANKRD36, ANKRD22, MTRR, ACP6, MEGF8, PPP2R3B, C1R, HLA-B, FAM20C, ZDHHC8, CRIPTO, ALG13, PAOX, XAF1, ARHGEF19, IL9R, TBXAS1, LAMA1, CHD1L, PPP2R5C, NDRG3, MAN2A2, MFNG, FOXF2, MYB, UBE2G1, NFKB1, NPNT, ANP32E, TNFAIP3, SLC43A3, ZNF783, IL36G, EPHA10, DYNLT2B, PAICS, TDP1, BARHL2, SEZ6L2, MND1, TRMT10A, CALML3, DICER1, TEX19, TFPI, ARLN, KIFAP3, AP4B1, BATF2, CALML5, DCPH1, ANG, SLC39A13, FOS, SFXN3, FBN2, PAQR6, DHRS1, SH3RF1, EXOC1, SPON2, AK4, KLC3, PTP4A3, CHRM4, CES1, SPEM2, SOX2, HEXA, TAP1, DBX1, TREX2, KDELR2, TGFB1I1, BTBD7, SLC66A1, LRRC38, SLCO3A1, TMTC2, CMPK1, POLR2E, FGF13, MRPL13, ARL17A, TMEM171, KHDC1, CERS3, NUP37, EGFR, BTN2A1, POLR3G, NQO1, MAFF, GRHL3, TNS1, MDFIC, ROBO3, CTIF, HCLS1, UNC45A, RBBP6, ERAP1, TMEM203, GOLGA6L6, GAREM1, THAP11, CELSR1, FABP5, CBR4, MOB1B, SLC15A3, ABCG1, ABCC2, CCNE1, GTF2A1, SAV1, ALDH2, FCGRT, YWHAZ, SPTLC2, TMTC1, IFITM2, CCNK, LZTS1, KLHL17, DNHD1, SPARC, RHOT2, CCNC, SLC9A4, CALCOCO1, ADAMTS1, PLIN5, SERPINE2, CEP95, SPINK2, GNG11, H1-1, GULP1, SPRR2D, BHLHA9, EPB41L4B, MECP2, CRTC1, CD70, IRAK2, PLAUR, AGPS, HNRNPD, SNX6, TEDC2, FMNL1, SMARCE1, RHBDF1, PARD6G, HPGD, FSAF1, JADE1, SMG1, ADGRL2, MTCL1, STRC, NUPR2, SLC35F3, RAB15, EIF2B3, RPS29, UTP3, CLMP, RBMS2, UBR7, SNX7, ZBTB47, CATSPERZ, CYP4Z1, HOXB9, PRELID3B, NUFIP2, MXD1, SRGAP2C, MAD2L2, TH, SH3TC2, CAVIN3, SLC1A3, SOX9, UGDH, ANKRD46, DEFB121, PER3, SNX16, CISD2, AVL9, INHBB, IL12RB2, IL11RA, MYBL1, LURAP1L, GINS4, ANXA10, THRA, SLC25A27, ILF2, AASS, SFXN4, TANK, NRXN3, RAD1, NHLRC3, TDRKH, LYRM9, TPTE, SAP25, FOXA1, CYP2B6, HERC6, GGTLC2, SNW1, CCL2, PTGS1, BACH2, PLCB2

Column: 13014_2016_672_MOESM4_ESM.xlsx-common_genes-gene_name
Genes (359): PLAUR, TMEM229B, EYA2, SLFN12, ROR1, MYBL1, RAB17, SLC16A14, RICTOR, SETD3, P3H2, R3HCC1L, SEMA7A, PTGER2, ARHGEF26, SPRR2D, LIPE, SPOCD1, PAPSS1, KRT16, LHFPL6, CXCL10, INAFM2, TRAM2, IL6ST, NKD2, ASB1, ARFGEF3, S100A8, HSH2D, RCOR1, CCNE1, REC8, PTGER4, RNF207, GNB4, SLC39A13, EEIG2, ZC3HAV1, NUDT8, PATL2, ERAP1, E2F2, HOXB9, ALDH3A1, LRRC8B, PVR, IL1A, NFE2L3, ANXA3, RPL7A, SPOCK1, CSAG1, ARFGAP3, SRGAP2C, EPB41L4A, CHRNA10, CDCA4, ARHGEF39, SLC16A9, CHPT1, RASA3, CXCL11, PLAC8, NSF, CD46, RASIP1, MFNG, SLC12A7, MAFF, RTN4RL1, TAGLN, HBEGF, DLC1, C1orf116, TLR4, UBE4B, RAB15, LY6D, EGR1, PALM, SPRR1A, VMP1, PTGS1, AREG, SFXN3, NPNT, SPRR2A, FAM222A, CPVL, RSAD2, CALML3, IL6, NUFIP2, SPRR2E, FAS, HERC5, ZNF469, PALB2, DOK1, LGALS1, ZBTB42, IL7R, HPGD, NDRG3, RPS6KA2, CARD14, F2R, P2RX7, MRAP2, NCF2, SYTL2, CYP4Z1, CCDC85C, BAMBI, ACOXL, NAGS, RGS16, GALNT10, TEX19, FADS3, PHF11, PHLDB2, PLBD1, SOX9, RHBDL2, NTN4, FGFR3, AQP1, WNK2, NT5E, ASPHD2, PIF1, PCSK5, PADI3, LAMA1, CSF2, GLIPR2, CYLD, ANXA10, MPPED2, SLC25A29, CLIP4, SLC26A2, NTF3, P2RY6, UBE2E2, NEK3, PODXL, STRIP2, MTCL1, KLHDC7B, SPON2, LAMA3, CCBE1, HSD17B3, FAM20C, AGR2, CIMAP1B, ANKRD35, SERPINE1, MVP, S100P, MIA3, PELI2, GAL, PRXL2A, MOCS3, AKR1C1, VTCN1, TSPAN4, SAA2, TM7SF3, SIPA1L2, RC3H2, DSC3, ST6GALNAC1, PEPD, TIAM1, KYNU, FOXA1, PLEKHO1, APCDD1, BBOX1, HLA-DOB, CHMP5, PDZD2, KCNJ14, TLR2, KIF14, INPP4A, RHOV, SLCO1B3, SIVA1, U2SURP, PLEKHA5, FUT7, CYP2B6, CDKL1, ZNF148, PBXIP1, SCGB1A1, SH2D5, TTF2, CCN2, STOX2, DOK7, CDK14, ISG20, NPAS2, CCNK, P3H3, ADAP2, CALML5, LRRC38, TMTC1, TOMM20, CD55, S100A14, GOLGA8A, LOC728392, CCND2, AZIN2, EML1, KIF13A, ALDH1A1, DHRS9, ZNF621, TRIM65, TNS1, CHEK2, ERVMER34-1, SSBP2, C1S, IGFBP7, OSR2, GET1, GPC4, CFLAR, LHPP, KRT14, PCMT1, CLIC4, TNFAIP3, GALNT14, INHBA, NPM2, INPP5E, PEAK1, RAB3B, CCDC3, TENM2, SMIM22, PGF, PLCG2, GPNMB, ZNF750, EAF2, SLC25A27, SIMC1, SMCO2, GRHL3, JMJD1C, LRRK1, SLC35F3, TMEM37, BTN2A1, DYRK1A, ACOX2, P2RY1, CAMK2N2, CYP4X1, SULT2B1, VEGFC, CAVIN3, USP32, GLCCI1, HLA-F, CHST11, NME6, CCN1, SLC2A5, FABP5, KCP, SOST, CD274, DEFB1, ENTPD8, AIDA, MAFB, RTP4, CEBPA, DOK3, FBN2, BACE2, OSBPL1A, CYTH1, BNIP3, SLX4IP, YPEL5, H2BC14, BTBD6, KCNJ2, PPIC, SLC2A6, LGALS7, MYB, ISG15, RBP1, ANTXR1, LY9, POLR3D, PXDN, ARHGAP45, AP4B1, ATF3, DNAJC6, RIGI, RHEBL1, PPP1R14A, KBTBD11, RNF38, PRDM8, RAB7B, DLL1, KPNA1, STPG3, MX2, CCDC9B, CMPK2, IMPACT, BMP7, BRF1, NRARP, FAR2, MMD, FOXD1, YTHDF2, GPR15LG, AGPS, VSIG10L, PLAAT1, RHOT2, AVL9, CLMP, EEPD1, SPRR1B, PTHLH, MICB, PRKAR2B, KRT24, PSCA, GBP4, SUSD2, THBS2, SLC8A1, VEGFA, CRYAB, PRELID3B

Column: 13014_2016_672_MOESM10_ESM.xlsx-CAL-33_all-CAL-33; 13014_2016_672_MOESM10_ESM.xlsx-CAL-33_parental-CAL-33_parental
Genes (311): SUPV3L1, SAMTOR, OSBPL8, MXI1, BCAM, SHOX2, ANKRD63, NTF3, OR4D10, PCDH19, DEDD2, TDRD1, GAS1, ANKMY1, DENND6B, RABL2A, PLA2G4F, PRSS12, CIMAP1A, TBX10, LSP1, CHID1, OVOL1, FAM174C, SSC5D, SPACDR, GSX1, ZDHHC5, TAS2R5, CD3D, THBS2, PKD2L1, HES2, LTO1, FOXO4, STXBP1, OLFML2B, CRAMP1, CDKN2D, PPM1M, TBC1D22A, WASHC3, AGBL1, SYCE2, PEAK1, COTL1, GABARAPL2, SFTPD, COPS7B, ZNF248, MOCOS, PGM5, TMEM53, LRRC73, ZNF646, DAB1, TTC39A, ORAI3, CYP4A11, ZNF695, ABR, MTDH, RAC2, FBXO36, SOX3, KCNH2, OR2A2, BRWD1, ZNF358, RBX1, TMEM245, ZNF710, DBNDD1, SRRM3, PCED1A, SNX30, MYLK2, PCOLCE, WDR53, CLEC18B, SIMC1, BRSK2, NUDT6, C22orf23, NCR1, GLTPD2, BST1, TESPA1, OR5H1, CHAT, ZNF24, PRM2, MAPK10, CCNC, NDUFAF3, SPDYE3, ZNF735, COBL, PPIL6, SPSB3, MROH7, SULT4A1, TNK1, HNRNPH3, H3C12, GIGYF1, SRPRA, TLE6, THAP2, ARHGEF25, KIAA0753, CDK5RAP2, SUN5, FAM110A, C19orf73, ARPP19, ZNF322, GMEB2, CHMP1B, NUP62CL, AK3, PRPF40B, FAM241A, GLI1, KLHL22, HSPA1A, PHACTR2, ZBTB46, ZNF417, DAPK1, TRIM46, ZNF621, TRIM4, GCM1, ACVR1C, FOXC1, PSPN, TOMM20L, EPG5, NPC1L1, PLAAT5, LZTS1, ACTL8, CLOCK, TASOR2, BTAF1, PSD3, TMEM33, TGFB1, KIF23, MAGEA6, SIKE1, CLTCL1, POC5, DOCK3, UBAP2, SPAG8, ETV5, CYP3A4, PAX8, PAQR7, NOP10, ZNF350, BCKDHA, TMIE, MARVELD3, ARL4D, NOP9, SRR, TKFC, CTBP2, LRMDA, STX18, U2AF1L4, DNTTIP1, DIS3L2, EMC7, PAG1, SLFN13, CBY2, OR10A5, BET1, SLC45A4, GCH1, MISP, SNAP25, TM6SF1, DMTN, SPRY1, CIDEC, DAAM1, NLRX1, IL17RC, FAM162A, CLCC1, PEX2, RNASE1, CENPA, ABHD17B, ZBTB42, ZNF431, OGDHL, RASA4B, TNNT2, APOM, C14orf132, ST3GAL3, FBXW12, PLCXD2, DYNLT4, SLC35F2, ADAMTSL5, FLYWCH1, EMID1, GRM4, FAM53B, PABPC4L, IPPK, PIF1, EFNA5, ZNF93, CEP170, CDADC1, CFP, PRDM12, NRIP2, TEF, PKN3, FAM209B, MEIS2, FREY1, NRARP, PELP1, AANAT, ERP29, LY6G5C, WDR75, DDR1, OCM2, BAG4, APOC4, TMCO4, RHBG, OARD1, CBL, PDE6D, TRAF7, ELL, LYST, SLC16A13, FTMT, CDH2, FAM107A, NXF3, IL36RN, FKBP1B, TRIM10, MYO3A, SMIM29, SLC24A1, KRTAP10-5, SLFN11, PARP3, TMPPE, IRF5, FRAT1, ADRA1A, RANGAP1, SLC26A5, SCARF1, HOXC6, CCDC120, TPRX1, ABCA2, PERM1, ANXA1, RSL1D1, ATP11C, SRC, CYP17A1, DCBLD2, ZNF302, ACBD4, SPATA17, ZNF543, SP9, RERE, BDP1, FBXL14, ZBTB48, CRACR2A, MUSK, NF1, ZNF438, ZSCAN29, LYPD6, VMAC, IL18RAP, EHD1, C16orf90, ADGRB2, GFY, MARCHF2, SIRAL2, PCNX1, PTGDS, RUMY1, RBBP5, CLEC4A, P2RX5, NR4A3

Column: 13014_2016_672_MOESM10_ESM.xlsx-CAL-33_all-Unnamed_1; 13014_2016_672_MOESM10_ESM.xlsx-CAL-33_SP_303-CAL-33_SP_303
Genes (283): ZNF444, TMEM53, KHDC1, CYP1A2, MRGPRE, PER3, AKAP11, ALAD, GPRIN2, PI4KB, RAC1, RPP30, BCR, SUPT20H, TMEM176A, PSRC1, CFAP97D1, ZAN, RASSF5, ITPK1, RAB3IL1, KANK2, VOPP1, HROB, CMTM8, AKT2, ACTR6, NRARP, SP6, FAM162A, KCNN2, EXD3, OC90, ATXN7, SCD5, RPL23, RASD2, MYLK2, NPC1L1, KIAA1958, PRSS3, TTYH1, CELF1, RUMY4, FAAH2, GDE1, DCST2, HSD17B3, ANKRD33B, BATF3, UFL1, TPRX1, MOB3C, COPG2, ACSM5, GIPC3, TBX3, GCK, KRTAP19-2, WHR1, IAPP, VCX2, NUP42, OR7G1, ZNF774, DIPK1B, ADGRG3, SYT3, PNRC2, RASSF9, OTX1, CLPSL2, HES2, PAX9, SPMAP2, EMC9, RFX8, LIPN, PRSS27, ABHD14A, MICAL3, SPATS2, TFF3, ZNF431, TUSC2, ITGA9, LDB3, PRCD, RREB1, ST8SIA3, SFXN5, ARX, ZNF302, TBL1XR1, FNDC11, MCL1, ADRB1, NUDT6, MAU2, ASPHD2, ASB13, KCNV2, PCIF1, SNX21, WAS, NCKIPSD, WFDC5, R3HDM4, F2R, MEGF11, PTCH2, COG6, CHRD, ZC2HC1C, FOXP1, SIPA1L3, TMEM255B, ALOX12B, UGT2B11, SLC6A9, OSBP2, PLCB1, RPH3AL, CDKN2D, ASTN2, PPP1R12C, RUMY1, RAPSN, UFM1, TSPAN5, BANP, SKA2, FSD1, JCAD, LRRFIP2, RETNLB, TSTD2, FRMD1, GGH, UBA6, ANGPT4, ZNF561, SBK3, PLXNA4, UBE2S, PHRF1, CRKL, MRPS31, C19orf73, ZNF346, ZNF680, KRT6C, C14orf93, DAND5, SNX32, TMEM106B, OSBPL1A, CASZ1, C6orf47, DBP, CAVIN4, PLEKHS1, DOK3, AOC1, EVA1C, ELN, SLC2A10, GPR25, GABRP, CWC15, DPYSL3, TMEM203, STK16, TUT7, CEP55, TNK2, PSPN, ITSN2, SERHL2, PHGDH, DCAKD, APH1A, FOXD4, SKIC3, FAM107A, DTNB, TEX19, ATL3, TRPS1, C6orf120, CTBP2, ALDOC, ECHDC3, TMED7-TICAM2, OR4A15, LBX2, MARCHF2, CPT2, PCP4, H2AC25, PRDM13, LRRC70, ZNF394, CLN5, PIGC, CCDC88C, TEPSIN, S1PR3, KRT80, KDM4D, RCCD1, SMPD3, SHPRH, NRG1, PPP2CA, DNAJC14, KRT75, KRT6A, MYO1F, RNFT2, HSP90AB1, SYCP1, PLAAT5, EPS8L3, PCOLCE, PTPN18, ATP8A2, TUBB3, MOS, EP300, POLR2A, CATSPERD, CHODL, MASTL, RNF146, DARS2, RPL7, MCM4, PLPPR4, RDX, ADAMTS19, RAD21, ZNF691, CRACR2A, PRR11, BICRA, TRIM3, MAP2K6, VPS53, LY6G5B, ZNF316, PPFIBP1, DUX4, FTMT, MED26, ABI3, RGMB, S100A5, DNAJA4, HIVEP3, XPOT, MEFV, ZBTB42, AUH, OR6M1, RANGAP1, ZNF750, CKS2, EYA2, LRP2, KDM5D, UTP6, PRP4K, SEPTIN7, TNRC18, LTB4R2, FAR1, TUBA8, SPIN1, PGBD4, ADCK1, LAMTOR2, VPS36

Column: 13014_2016_672_MOESM10_ESM.xlsx-CAL-33_all-Unnamed_2; 13014_2016_672_MOESM10_ESM.xlsx-CAL-33_RP_327-CAL-33_RP_327
Genes (341): CYP2W1, ZBED8, PTCH2, CHAT, H2AC8, RAPGEF6, GCHFR, CATSPERE, LZTS1, UPF3B, SLC26A5, SLC22A25, ARHGEF7, COL9A2, ABR, SCD5, KIF13B, CEACAM7, CCNL2, GPR132, TMEM174, RIBC1, U2AF1L4, ACBD7, NSD2, DUSP3, KCNK9, CCL19, C11orf65, CRYGN, TK2, BRD4, CCDC159, BFSP1, VIPR2, GPR180, SRR, SPATS2, WAS, GSTT1, MOB3C, LYZL1, OTOS, CNIH1, HAND1, TSC22D2, DNAJC1, SLC35G2, RPL36, CIMAP3, TMED5, DMRT1, ZNF75A, OPN1SW, GGACT, ADCY2, NUP62, FBXO36, TRPC3, TESPA1, USH1C, GKAP1, DNAJC27, H4C16, CANT1, H2AB2, MAPDA, H2AC16, FYCO1, MEAK7, PTBP2, STK17A, POM121, ZBTB7C, THAP2, TAS2R19, OR6N1, GPLD1, CHRNE, GLIS1, PEAR1, CC2D2A, ZNF492, AKAP10, H2BC21, PCIF1, PTPRG, FBXL12, NDFIP2, FIBCD1, AAK1, TBC1D10B, GZMM, ARHGAP35, CIMIP2C, IL33, TAX1BP1, NUGGC, HAMP, CNOT1, PLOD1, VASH2, BCR, CCDC40, CHODL, KDM2A, SSBP2, NHLH2, VGLL2, ADAMTS19, ANKS1A, EXOSC7, IRX4, NRP2, RIMBP2, SELPLG, GEMIN7, IPO7, GPR50, GOLGA3, PREX2, TMEM134, KLHL22, NPC1L1, HSD17B1, SOX3, KRT9, CAST, DUX4, VAPA, CDK13, CT55, NANOS2, NACAD, SLC20A2, LRRN3, KRTAP5-5, NRSN2, DYNLT2B, TOX2, LRCOL1, PTGDR, KCNJ13, ADGRA3, C6orf52, RPH3AL, LARP6, SLC45A4, FAM78A, UNC50, YTHDF1, ATXN3, DGKZ, TEF, BUD23, ZIK1, IL18BP, ELMO2, TNR, STXBP6, ZNF419, CYP21A2, NDE1, ZNF550, GPR87, H2BC11, CHST11, NCR1, OR1J1, FAM193A, AACS, USP40, OBSCN, CDK14, ABHD16B, LARGE1, TRPS1, CFP, PPP1R3C, RAPGEF2, ZNF469, RASIP1, ARSG, EID1, RAB15, DTL, RTKN2, ZNF674, AGRP, OBI1, ZNF718, NAV3, ODF4, ZNF345, FBXW10B, RCN3, RHOT1, CCDC150, ESX1, APPL1, ZP3, TAF1, SRGAP1, PSRC1, DDX42, MVB12B, CDK5R2, LENG1, LCE3A, STXBP1, CYP1A2, ACTB, RAB3D, TENT4B, TBC1D22B, LEPROT, PPP1R36, ALOX12B, ALOX15B, ENDOV, FZR1, VPS53, CRY2, MED9, ALDH1L1, ENGASE, ZBTB35, TRPV5, SPA17, ARHGEF19, OPRL1, DZIP1L, KDM5C, DFFA, TBXA2R, PDE6D, CDADC1, PLPPR4, TAS2R45, ZEB1, BBS10, PSMC3IP, PLCB1, TAS2R14, ST3GAL3, SOWAHA, PMFBP1, CD177, INCENP, MCCC2, ZNF865, REEP1, IGLON5, DYTN, ZNF20, UPF3A, GPR62, TPK1, RHCG, TAP2, DIRAS1, EFNA3, MAU2, TMCC2, GRIN3A, SMPDL3B, GLIPR2, PCMTD2, FREY1, ANAPC11, SLC39A3, NTN3, TCF7L2, WNT10B, CPN1, SGCA, PPFIBP1, MSRB2, NADK, TBC1D10C, FLT4, ITSN1, ATP6V0C, ERCC6, LRRN4CL, KLHL38, MAP4, GAS2L2, MARCHF8, INPP5J, CCDC71, OR2A2, CDKN2D, ESAM, LHFPL4, ARSB, E2F6, LGI4, NPHP1, BLM, KIF23, CDKN1A, CLEC16A, PTGER1, HOXD9, CRYM, PLEKHO2, MLN, TP53AIP1, TMEM190, SPDYC, SYNGR2, DCUN1D4, FBXL7, NFATC1, SPRR3, ELK1, BARX2, NKG7, FMN1, SNAP25, MAT1A, H2BC13, MC1R, GALNT10, TXK, CHD1L, AZGP1, CNIH2, GDPD5, HIC2, SLC13A4, FAM177A1, MRPL24, KIR3DL1, ACR, PATE3, RSPH1, TAF15, WDR48, DCAKD

Column: 13014_2016_Article_672.nxml--CAL-33_SP_303
Caption: showed copy number gains and 5 genes with copy number losses were down-regulated (Table **2**)  Integration of differentially expressed genes with array CGH datagainIL7RSLC2A6SLC12A7COL5A1CERCAMPDZD2PTGER4STXBP1INPP5ENKD2SLC1A3RICTORPTGESMVB12BCDK5RAP2PRRC2BSEC16AlossUSP20RPL7ACARD9TOR1BTRAF1QSOX2TLR4UGCGZBTB43C9orf9RAD1TRIM32PTRH1CEP72DAPC9orf114SDHADOLPP1RALGPS1SURF1MTRRC5orf42ANKRD33BOR4C6NPR3GOLGA6L6ZNF480NBPF10TPTENBPF9
Genes (49): TNC, GET1, TLR4, DYRK1A, CCNK, LAMA3, SLC2A6, CRIP1, OSBPL1A, BTBD6, PHF11, CDCA4, PIGP, RPL7A, EVA1C, HLCS, PAPPA, ZBTB42, MSANTD3, HMGN1, RGCC, GTF2F2, IPO5, CLN5, EML1, UFM1, SLC25A29, MX2, BACE2, SIVA1, NEK3, PTGS1, IMPACT, TTC3, SETD3, PCCA, CCDC85C, FNDC3A, IFNGR2, RCOR1, INPP5E, CDH2, RC3H2, BRF1, LHFPL6, IFNAR2, PPP1R13B, TIAM1, DSC3

Column: 13014_2016_Article_672.nxml--Unnamed_2
Genes (47): IL7R, TPTE, DAP, GOLGA6L6, RAD1, NBPF10, SEC16A, NPR3, RICTOR, SLC12A7, PDZD2, PTRH1, CARD9, QSOX2, USP20, UGCG, ZNF480, PTGER4, RPL7A, NKD2, TOR1B, ANKRD33B, PTGES, MVB12B, TRIM32, CERCAM, PRRC2B, CEP72, STXBP1, SLC1A3, TLR4, SPOUT1, CPLANE1, ZBTB43, SPACA9, DOLPP1, INPP5E, MTRR, COL5A1, NBPF9, TRAF1, CDK5RAP2, SLC2A6, SURF1, SDHA, RALGPS1, OR4C6
